Gene lists read by software from the paper's tables and supplementary files (Rummagene). Names were converted to human gene symbols, whatever the organism studied; row order is not kept.

Genes (344): ABCC9 ABTB3 ACKR1 ADAMTS12 ADAMTS16 ADAMTS3 ADRA1A ADRA1B AHR AIF1 ALK ANGPT1 ANK1 ANKRD18A ANO3 ANXA1 APOE APP AQP4 ARHGAP24 ARNT ASCL1 ATP2C2 ATRX AXIN2 B4GALNT1 BATF3 BCAN BCL11B BRAF BRINP3 C1QL3 C1orf162 CALCRL CAPG CAPN3 CAV1 CCK CCL2 CCL3 CCL4 CCL5 CCN2 CCNA1 CCNB2 CD14 CD163 CD19 CD2 CD207 CD209 CD274 CD36 CD3G CD4 CD48 CD52 CD68 CD83 CD86 CDH1 CDH12 CDH4 CDH6 CDK1 CDKN2A CEMIP CEMIP2 CENPF CHODL CIC CLDN11 CLEC10A CNDP1 CNTN2 CNTNAP3B COL12A1 COL25A1 CORO1A CRHBP CRYAB CRYM CSPG4 CTNNA3 CTSH CTSS CUX2 CX3CR1 CXCL10 CXCL11 CXCL12 CXCL14 CXCL9 CXCR4 CXCR6 CYTIP DCN DDR2 DLX2 DNER EFHD1 EGFR ELOVL2 EOMES ERBB3 ERMN EYA4 FASLG FBLN1 FBXO32 FCER1G FCGR1A FCGR2B FCGR3A FGFR2 FGFR3 FILIP1 FLT1 FOXB1 FOXG1 FOXJ1 FOXP3 FSTL4 FUBP1 GAD1 GAD2 GAS2L3 GFAP GJA1 GNLY GPNMB GPR183 GPR34 GPX3 GZMA GZMB HES1 HHATL HILPDA HLA-DMB HLA-DQA1 HLA-DRA HOPX HS3ST2 HS3ST4 HTR2A HTR2C IDH1 IDH2 IDO1 IFIT1 IFITM3 IFNA1 IFNA10 IFNA2 IFNA21 IFNA5 IFNA6 IFNA8 IFNB1 IFNL1 IGFBP3 IGFBP4 IGFBP5 IL6 IL7R ITGA8 ITGAM ITGAX ITGB2 KCNH5 KDR KIT KLF2 KLF4 KLK6 KLRB1 LAMA2 LAMP5 LHX6 LOX LRRK1 LRRK2 LY86 LYPD6 LYPD6B LYVE1 MAG MAL MAP2K1 MAP2K2 MBP MCTP2 MEIS2 MEPE MGST1 MKI67 MOBP MOG MOXD1 MS4A6A MX1 MYO16 MYO5B MYRF NCOR2 NCSTN NDST4 NES NEUROG1 NF1 NKG7 NKX2-2 NNAT NOTCH1 NPFFR2 NPNT NPY NPY1R NR2F2 NR4A2 NRP1 NTNG1 NTNG2 NWD2 NXPH2 OAS1 OLIG1 OLIG2 OPALIN OTOGL P2RY12 P2RY13 PAX6 PCNA PCSK1 PCSK6 PDCD1 PDGFD PDGFRA PECAM1 PHLDB2 PIK3CA PIK3R1 PLAUR PLCE1 PLCH1 PLD5 POSTN POU6F2 PPARG PRF1 PROX1 PSEN1 PSEN2 PSENEN PTCHD4 PTEN PTPRC PTPRZ1 PVALB RASGRP1 RELN RFTN1 RGS10 RGS16 RIT2 RNASET2 RNF144B RORB ROS1 RSPO2 RXFP1 RYR3 S100A4 SAMD5 SDK1 SEMA5A SERPINA3 SFRP2 SLC17A6 SLC17A7 SLC24A3 SLC26A4 SLIT3 SNCG SNTB2 SORCS1 SOX10 SOX11 SOX2 SOX4 SOX9 SPHKAP SPI1 SPON1 SST ST18 STAT1 STAT3 STING1 STK32B STXBP2 SULF1 SYNPR TAC1 TACR1 TAL1 TENM1 TERT TESPA1 TGFB1 TGFB2 TGFB3 TGFBI THBD THBS1 THEMIS THSD4 THSD7B TMEM119 TMEM132C TMIGD3 TNC TOP2A TP53 TPH2 TREM2 TRHDE TRIL TRPC5 TRPC6 TSHZ2 TTYH1 UGT8 UNC5B VCAN VEGFA VIM VIP VWC2L WIF1 ZBBX ZDHHC23
Column: jci-134-170329-s125.xlsx-ST3_Xenium_gene_panel-Gene

Genes (350): ABCC9 ABTB3 ACKR1 ADAMTS12 ADAMTS16 ADAMTS3 ADRA1A ADRA1B AHR AIF1 ALK ANGPT1 ANK1 ANKRD18A ANO3 ANXA1 APOE APP AQP4 ARHGAP24 ARNT ASCL1 ATP2C2 ATRX AXIN2 B4GALNT1 BATF3 BCAN BCL11B BIRC5 BRAF BRINP3 C1QL3 C1orf162 CALCRL CAPG CAPN3 CAV1 CCK CCL2 CCL3 CCL4 CCL5 CCN2 CCNA1 CCNB2 CD14 CD163 CD19 CD1B CD1C CD2 CD207 CD209 CD274 CD36 CD3G CD4 CD48 CD52 CD68 CD83 CD86 CDH1 CDH12 CDH4 CDH6 CDK1 CDKN2A CEMIP CEMIP2 CENPF CHODL CIC CLDN11 CLEC10A CNDP1 CNTN2 CNTNAP3B COL12A1 COL25A1 CORO1A CRHBP CRYAB CRYM CSPG4 CTNNA3 CTSH CTSS CUX2 CX3CR1 CXCL10 CXCL11 CXCL12 CXCL14 CXCL8 CXCL9 CXCR4 CXCR6 CYTIP DCN DDR2 DLX2 DNER EFHD1 EGFR ELOVL2 EOMES ERBB3 ERMN EYA4 FASLG FBLN1 FBXO32 FCER1G FCGR1A FCGR2B FCGR3A FGFR2 FGFR3 FILIP1 FLT1 FOXB1 FOXG1 FOXJ1 FOXP3 FSTL4 FUBP1 GAD1 GAD2 GAS2L3 GFAP GJA1 GNLY GPNMB GPR183 GPR34 GPX3 GZMA GZMB HES1 HHATL HILPDA HLA-DMB HLA-DQA1 HLA-DRA HOPX HS3ST2 HS3ST4 HTR2A HTR2C IDH1 IDH2 IDO1 IFIT1 IFITM3 IFNA1 IFNA10 IFNA2 IFNA21 IFNA5 IFNA6 IFNA8 IFNB1 IFNL1 IGFBP3 IGFBP4 IGFBP5 IL6 IL7R ITGA4 ITGA8 ITGAM ITGAX ITGB2 KCNH5 KDR KIT KLF2 KLF4 KLK6 KLRB1 LAMA2 LAMP5 LHX6 LOX LRRK1 LRRK2 LY86 LYPD6 LYPD6B LYVE1 MAG MAL MAP2K1 MAP2K2 MBP MCTP2 MEIS2 MEPE MGST1 MKI67 MOBP MOG MOXD1 MS4A6A MX1 MYC MYO16 MYO5B MYRF NCSTN NDST4 NES NEUROG1 NF1 NKG7 NKX2-2 NNAT NOTCH1 NPFFR2 NPNT NPY NPY1R NR2F2 NR4A2 NRP1 NTNG1 NTNG2 NWD2 NXPH2 OAS1 OLIG1 OLIG2 OPALIN OTOGL P2RY12 P2RY13 PAX6 PCNA PCSK1 PCSK6 PDCD1 PDGFD PDGFRA PECAM1 PHLDB2 PIK3CA PIK3R1 PLAUR PLCE1 PLCH1 PLD5 POSTN POU6F2 PPARG PRF1 PROX1 PSEN1 PSEN2 PSENEN PTCHD4 PTEN PTPRC PTPRZ1 PVALB RASGRP1 RELN RFTN1 RGS10 RGS16 RIT2 RNASET2 RNF144B RORB ROS1 RSPO2 RXFP1 RYR3 S100A4 SAMD5 SDK1 SEMA5A SERPINA3 SFRP2 SLC17A6 SLC17A7 SLC24A3 SLC26A4 SLIT3 SNCG SNTB2 SORCS1 SOX10 SOX11 SOX2 SOX4 SOX9 SPHKAP SPI1 SPON1 SPP1 SST ST18 STAT1 STAT3 STING1 STK32B STXBP2 SULF1 SYNPR TAC1 TACR1 TAL1 TENM1 TERT TESPA1 TGFB1 TGFB2 TGFB3 TGFBI THBD THBS1 THEMIS THSD4 THSD7B TMEM119 TMEM132C TMIGD3 TNC TOP2A TP53 TPH2 TREM2 TRHDE TRIL TRPC5 TRPC6 TSHZ2 TTYH1 UGT8 UNC5B VCAN VEGFA VIM VIP VWC2L WIF1 ZBBX ZDHHC23
Column: jci-134-170329-s125.xlsx-ST3_Xenium_gene_panel-Ensembl_ID

Genes (114): AHR ANGPT1 ANO3 APP AQP4 ARNT ASCL1 ATRX AXIN2 B4GALNT1 BCAN BCL11B BIRC5 BRAF BRINP3 CALCRL CCNB2 CD83 CDK1 CENPF CIC CNTN2 CNTNAP3B CRYAB CSPG4 CXCL14 DDR2 DNER ERBB3 FBLN1 FGFR2 FGFR3 FUBP1 GAD1 GAS2L3 GFAP HES1 HILPDA HLA-DRA HOPX IDH1 IDH2 IGFBP3 IGFBP4 IGFBP5 ITGA4 ITGA8 KDR KIT LRRK1 LYPD6 MAG MAP2K1 MAP2K2 MBP MEIS2 MKI67 MOG MYC MYO16 MYRF NCSTN NES NF1 NKX2-2 NOTCH1 NR2F2 NTNG1 OLIG1 OLIG2 PAX6 PCNA PCSK6 PDGFRA PIK3CA PIK3R1 PLCE1 PLD5 POU6F2 PROX1 PSEN1 PSENEN PTEN PTPRZ1 PVALB RELN RORB SEMA5A SLC17A6 SLC17A7 SLC24A3 SNTB2 SORCS1 SOX10 SOX11 SOX2 SOX4 SOX9 SPON1 STAT1 STAT3 STK32B TENM1 TGFB1 TNC TOP2A TP53 TRIL TSHZ2 TTYH1 UGT8 VCAN VEGFA VIM
Column: jci-134-170329-s125.xlsx-ST8_Xenium_differential_genes-Gene

Genes (135): ACE2 ADAM17 ADGRF1 ADK ANKS1A AOPEP ATP6V1C1 BMX CAB39L CADM2 CD4 CDC42EP1 CDH7 CDH8 CDS2 CEMIP CHLSN CHN2 CHSY3 CLPB CNGB1 CNTNAP2 CPA6 CPNE4 CPNE9 DCHS2 DDAH1 E2F2 ELAVL4 EPHA6 ERBB4 FAM120AOS FANCC FGF14 FGGY GAS7 GPR146 GPR158 GRAMD4 H1-5 H2AC16 HACD3 HAMP HMCN1 IAH1 IGF2BP2 INHA INTS14 IPCEF1 KANK3 KANTR KCNN2 KMT2C LINC02210-CRHR1 LPIN1 LRCH1 LRP8 LYPD6B MAG MB21D2 MBP MECOM MGMT MMS22L MOGAT1 MRRF MTMR14 MTR MUCL3 MYRIP NCAM2 NELL2 NIBAN3 NKAIN3 NLRP1 NR6A1 NSMCE1 NTSR2 OBSL1 OLFM2 OPCML OPHN1 PABPC4L PCDH9 PDE4B PHF21A PITPNM2 PLCL1 PLEKHG5 PPP1R12B PRKN PTPDC1 PTPRB RABL3 RAPGEF1 RAPGEF2 RCAN2 RELL1 RNF220 SAP130 SATB2 SCAMP4 SDK1 SIGLEC1 SLC12A1 SLC45A2 SLC7A11 SLC9A6 SNX20 SPACA3 SPMIP8 ST3GAL6 ST6GAL2 TBC1D3B TCF20 TGFBI TLN2 TMC1 TNFRSF25 TOP1MT TOX3 TRAIP TRAPPC9 TRIM40 TRIM55 TTC12 TTC34 USP18 UTRN VAT1L VMP1 VTI1A WSB1 ZNF469 ZXDA
Column: jci-134-170329-s125.xlsx-ST9_ATAC-seq_Hu_dif_genes-gene_id

Genes (96): AHR ANO3 APP AQP4 ARNT ASCL1 ATRX AXIN2 B4GALNT1 BRAF BRINP3 CALCRL CCNB2 CD83 CDK1 CENPF CIC CNTN2 CNTNAP3B CRYAB CSPG4 DDR2 DNER ERBB3 FBLN1 FGFR2 FUBP1 GAS2L3 GFAP HILPDA HLA-DRA HOPX HTATIP2 IDH1 IGFBP3 IGFBP4 IGFBP5 ITGA4 ITGA8 KDR KIT LRRK1 LYPD6 MAG MAP2K1 MAP2K2 MBP MEIS2 MKI67 MOG MYC MYRF NCSTN NES NF1 NKX2-2 NOTCH1 NR2F2 OLIG1 OLIG2 PAX6 PCNA PCSK6 PDGFRA PIK3CA PLCE1 PLD5 POU6F2 PROX1 PSEN1 PSENEN PTEN PTPRZ1 RELN SEMA5A SLC17A7 SNTB2 SORCS1 SOX10 SOX2 SOX4 SOX9 SPON1 STAT1 STAT3 TENM1 TGFB1 TNC TOP2A TRIL TSHZ2 TTYH1 UGT8 VCAN VEGFA VIM
Column: jci-134-170329-s126.xlsx-Figure_6-Unnamed_1

Paper: PMC10940093
